Source: Rummagene, which extracts columns of genes from supplementary tables. Genes are given as human symbols even where the study used another organism, and not in the table's order.

Genes (5): GLP1R TCF7L2 MC4R FTO GIPR
Column: pharmaceuticals-18-01261.nxml-Table_1-Gene

Paper: PMC12473131
